Gene lists read by software from the paper's tables and supplementary files (Rummagene). Names were converted to human gene symbols, whatever the organism studied; row order is not kept.

Genes (7): CCN1, CCN5, GAPDH, SPARC, SPP1, THBS1, THBS4
Column: jvms-79-1096.nxml--Gene

Paper: PMC5487790
